Paper: PMC8220202
Source: Rummagene, which extracts columns of genes from supplementary tables. Genes are given as human symbols even where the study used another organism, and not in the table's order.

Column: Table_3.DOCX-0-Gene_name
Caption: Click here for additional data file
Genes (51): SHLD2 SFTPA1 BMPR1A LIPA LIPN RGR PTEN CH25H SFTPA2 PLAC9 LRIT2 LRIT1 GPR15LG TMEM254 MAT1A LIPM CCSER2 FAM25A CDHR1 PAPSS2 MINPP1 NUTM2D KLLN ADIRF NRG3 GLUD1 LDB3 ANKRD22 LIPF TSPAN14 LIPK SNCG OPN4 NUTM2A ANXA11 DYDC1 SFTPD STAMBPL1 ACTA2 DYDC2 SH2D4B GRID1 LIPJ GHITM EIF5AL1 MMRN2 RNLS WAPL PRXL2A ATAD1 FAS

Column: Table_2.DOCX-0-Gene_name
Caption: 2p22, 10q22, and 16q22 and fold change in their transcript levels are provided as **Supplementary Tables 2**  Click here for additional data file
Genes (55): SPATA31H1 PCARE SPAST NLRC4 SPDYA PPM1G SLC4A1AP ALK IFT172 ZNF512 GALNT14 DPY30 ZNF513 TOGARAM2 RASGRP3 SNX17 KRTCAP3 GPATCH11 GPN1 HEATR5B VIT TRMT61B GCKR CRIM1 SLC30A6 LTBP1 FOSL2 CCDC121 MRPL33 LBH SRD5A2 LCLAT1 BIRC6 YIPF4 WDR43 PPP1CB XDH MEMO1 CLIP4 TTC27 TSLIG3A GTF3C2 FEZ2 RBKS EHD3 SUPT7L BABAM2 CAPN13 CAPN14 NRBP1 EIF2B4 PLB1 FNDC4 STRN YPEL5

Column: Table_4.DOCX-0-Gene_name
Caption: well as breakpoint regions were compared between the BEC20W cells (without translocations) and the BEC**4**  Click here for additional data file
Genes (60): SLC7A6OS SLC12A4 THAP11 FHOD1 PHAF1 ELMO3 PLA2G15 CTCF TPPP3 CBFB CDH16 ESRP2 PSKH1 RIPOR1 SLC7A6 C16orf86 KCTD19 CES4A PRMT7 ZDHHC1 DPEP2 TSNAXIP1 CES2 NOL3 RANBP10 EDC4 PSMB10 EXOC3L1 DDX28 DPEP3 B3GNT9 MATCAP1 PDP2 CARMIL2 PLEKHG4 PARD6A CA7 TRADD FBXL8 SLC9A5 RRAD CTRL ACD TMEM208 NUTF2 E2F4 LCAT NFATC3 GFOD2 ATP6V0D1 HSD11B2 CES3 CIAO2B AGRP LRRC36 NRN1L DUS2 ENKD1 HSF4 CENPT

Column: fgene-12-674741.nxml--Gene_name
Caption: well as breakpoint regions were compared between the BEC20W cells (without translocations) and the BEC**4**  List of known genes on 16q22 locus with more than twofold change in transcript levels between BEC20W and BEC40W cells, as represented in Figure 4RRADCES2CES4AB3GNT9TRADDHSF4ELMO3LRRC29FHOD1SLC9A5HSD11B2ACDPARD6ASLC12A4ESRP2
Genes (14): SLC12A4 HSF4 PARD6A RRAD CES2 FHOD1 CES4A HSD11B2 ESRP2 TRADD B3GNT9 SLC9A5 ACD ELMO3
